Paper: PMC5534955
Source: Rummagene, which extracts columns of genes from supplementary tables. Genes are given as human symbols even where the study used another organism, and not in the table's order.

Column: tp201787x3.xlsx-Sheet1-GeneRIF_Histaminergic
Caption: Click here for additional data file
Genes (5): HRH3 HRH1 GABRA1 HRH2 DRD1

Column: tp201787x3.xlsx-Sheet1-GeneRIF_Histamine
Caption: Click here for additional data file
Genes (41): LASP1 PRKCD ITGAV VWF HRH2 PARP1 STIM1 PRKACA PRKG1 KIT INPPL1 CD63 CRHR1 PRKCA HNMT STAT6 BCR GSK3B CASP3 RELA HRH3 GABRB1 PANX1 SLC29A4 SNCA MAPK3 KCNQ2 HRH1 GABRB3 APLN THBS1 CTNNB1 OLR1 TRPC3 TPT1 INPP5D PTGS2 HMGB1 ROCK1 NR4A1 VEGFA

Column: tp201787x3.xlsx-Sheet1-GO_Histamine_Secretion
Caption: Click here for additional data file
Genes (6): VAMP7 SNAP23 ADCYAP1 EDN1 SNX4 LYN
